Paper: PMC9002601
Gene lists read by software from the paper's tables and supplementary files (Rummagene). Names were converted to human gene symbols, whatever the organism studied; row order is not kept.

Column: main.pdf-3-Compound; main.nxml--Compound
Caption: As shown in **Table 7**  Predicted ADME parameters for the most prominent compoundsABAKORVBSFDLABCQORMOGHPNNFMBFAMLN
Genes (6): ABCB6 HPN MLN MOG NEFM OPRK1
